Paper: PMC5237128
Gene lists read by software from the paper's tables and supplementary files (Rummagene). Names were converted to human gene symbols, whatever the organism studied; row order is not kept.

Column: 12864_2016_3413_MOESM6_ESM.docx-0-Target_genes
Genes (9): WASL, CDC42, BCL10, MYD88, FAS, CCL4, JCHAIN, THBS1, RIPK2

Column: 12864_2016_3413_MOESM3_ESM.xls-immune-related_targets-ACE
Genes (172): MSN, CEBPG, CXCR4, ADIPOQ, ATM, TNFRSF13B, SPI1, CBFA2T3, CHST3, BLOC1S6, BLM, TOB2, PTPN6, MASP1, CCL4, ELF1, TRAFD1, PRKDC, MYD88, STAT1, DUSP10, NCF1, FAS, LCP1, CRTAM, IL5RA, DCLRE1C, CHUK, ACVR2A, ADAM10, CHRNA7, HIF1A, LMO4, CD47, EREG, ADORA2B, CTNNB1, CD151, LIG4, CARD11, SPP1, KLHL6, MBL2, B4GALT1, IMPDH2, TXNRD2, CACNB4, SIGIRR, RIPK2, TCF3, JUN, PIK3CD, IKBKB, IRF1, CIAPIN1, ANGPT1, ADD1, THOC5, F2RL1, IL6, TCEA1, EDN2, CSF3R, SLIT2, DDOST, NFKB2, TNFSF8, PRNP, SPPL2B, SEMA7A, IREB2, RNASEL, SLC11A1, KDR, ITGA9, CCND3, TGFB3, SFRP1, PBX1, RTKN2, ARIH2, IFNAR1, ADAM9, FZD7, CD86, TBK1, CD3E, NKX2-5, PELI1, EDNRB, TLR4, TFRC, FECH, ADAM17, IGFBP2, ANXA1, LYN, COLEC12, HHEX, PPP3CB, CASP3, ID2, IGF2, PRKCA, MAFB, EGR1, JAK2, SWAP70, RPS14, IL18R1, SFRP2, SAMSN1, BAK1, HCLS1, SKIL, FANCC, TFEB, TPD52, PIP4K2A, DPP4, SPPL2A, VEGFA, MYH9, OSTM1, STK4, BCL11A, BCL10, APOD, NCK2, JMJD6, VAV3, VEGFD, CD247, CCR7, TYR, POLR3F, CD80, PTPRO, PDPK1, SIKE1, ITGA6, PLA2G7, NFKBIA, EFNB1, MPZL2, THBS1, SAMHD1, TYRO3, BNIP3L, HPS1, SCIN, NOS2, SNCA, IRF7, TAPBPL, PROCR, WNT5A, CD79B, KIT, MITF, VTN, ADA, MAP3K14, TICAM1, STK3, ITGB2, CBFB, NOTCH2, RUNX1, SATB1, STXBP3, MAVS

Column: 12864_2016_3413_MOESM3_ESM.xls-miRNAs_and_target_interaction-Gene_symbal
Genes (173): SPI1, MAVS, NCF1, CEBPG, ADAM17, KDR, MASP1, CACNB4, TNFSF8, PIP4K2A, JUN, CCR7, VTN, TXNRD2, COLEC12, PRKDC, TCF3, PROCR, TYRO3, PTPN6, BAK1, EGR1, VEGFA, DPP4, TAPBPL, CD79B, TLR4, STXBP3, SFRP2, IGF2, TFEB, PRKCA, NFKBIA, MSN, HPS1, RNASEL, FECH, EDNRB, ADIPOQ, IRF7, MAFB, DCLRE1C, IREB2, BNIP3L, SAMHD1, TYR, IL18R1, NKX2-5, JAK2, JMJD6, SCIN, SWAP70, F2RL1, NOS2, THBS1, VEGFD, CTNNB1, POLR3F, SPP1, MYH9, MYD88, ITGB2, LIG4, CASP3, SLC11A1, EDN2, LMO4, ADAM9, IMPDH2, ADAM10, TOB2, CBFB, SNCA, IFNAR1, CD80, MBL2, HIF1A, IL5RA, CD3E, PDPK1, LYN, PIK3CD, SIGIRR, NCK2, SAMSN1, SPPL2A, PRNP, STAT1, B4GALT1, CHST3, IGFBP2, CD47, MPZL2, HHEX, RUNX1, ANGPT1, TGFB3, THOC5, SLIT2, CSF3R, WNT5A, SEMA7A, STK3, KLHL6, IKBKB, BLM, CHRNA7, TNFRSF13B, DUSP10, ID2, SFRP1, CRTAM, PPP3CB, ELF1, CIAPIN1, ITGA9, CHUK, CD151, CD247, FZD7, TBK1, APOD, LCP1, FANCC, ADA, BCL11A, CXCR4, STK4, TFRC, CCND3, PBX1, CD86, CARD11, SPPL2B, SIKE1, ACE, NFKB2, NOTCH2, ATM, RTKN2, MITF, SKIL, ACVR2A, TPD52, BCL10, FAS, TICAM1, PLA2G7, TRAFD1, VAV3, RPS14, RIPK2, MAP3K14, ADORA2B, HCLS1, PTPRO, OSTM1, ADD1, IL6, SATB1, ITGA6, DDOST, PELI1, EREG, TCEA1, CBFA2T3, EFNB1, IRF1, CCL4, BLOC1S6, KIT, ANXA1, ARIH2
